Paper: PMC11385154
Gene lists read by software from the paper's tables and supplementary files (Rummagene). Names were converted to human gene symbols, whatever the organism studied; row order is not kept.

Column: 40478_2024_1860_MOESM2_ESM.docx-0-Resection_1
Genes (12): ETV5, IGF2, PIK3R2, IDH1, ATM, TP53, TSC2, ATRX, SETD2, STAG2, BCL11A, TSC1

Column: 40478_2024_1860_MOESM2_ESM.docx-0-Resection_3
Genes (12): PIK3CG, KMT2D, SETD2, TSC1, MSH2, TP53, IDH1, ATRX, EPHA3, CHD4, NTRK2, RB1
